Paper: PMC6945783
Gene lists read by software from the paper's tables and supplementary files (Rummagene). Names were converted to human gene symbols, whatever the organism studied; row order is not kept.

Column: v1.xml-Table_2-Dataset
Genes (6): HK1, GCK, HK2, PFKFB3, LDHA, PDK1
